Paper: PMC13513235
Gene lists read by software from the paper's tables and supplementary files (Rummagene). Names were converted to human gene symbols, whatever the organism studied; row order is not kept.

Column: v1.xml-Table_2-Gene
Genes (31): ARID5B, BCL11A, BTRC, CASZ1, DACH1, DENND1A, EBF2, ESRRG, FIGN, FOXP1, FOXP2, LMO4, MBNL1, MEIS1, MEIS2, NFIA, NPAS2, NR2F1, NR2F2, OTP, PAX6, PROX1, RNF220, SOX2, TFAP2A, TFAP2B, UNCX, ZEB2, ZFHX4, ZNF521, ZNF536
